Paper: PMC11633436
Source: Rummagene, which extracts columns of genes from supplementary tables. Genes are given as human symbols even where the study used another organism, and not in the table's order.

Column: IANN_57_2439539.nxml-Table_2-Gene_Marker
Genes (40): BCL6, CCL2, CCR4, CCR7, CD163, CD19, CD2, CD3D, CD3E, CD59, CD68, CD79A, CD86, CD8A, CD8B, FOXP3, GATA3, HLA-DPA1, HLA-DPB1, HLA-DQB1, HLA-DRA, IL10, IL13, IL17A, IL21, KIR2DL1, KIR2DL3, KIR3DL1, KIR3DL3, MS4A4A, NCAM1, NOS2, STAT1, STAT3, STAT4, STAT5A, STAT5B, STAT6, TBX21, VSIG4
